Source: Rummagene, which extracts columns of genes from supplementary tables. Genes are given as human symbols even where the study used another organism, and not in the table's order.

Genes (14): DLST, FH, MAX, MDH2, MEN1, RET, SDHA, SDHAF2, SDHB, SDHC, SDHD, SLC25A11, TMEM127, VHL
Column: ERC-24-0279.nxml-Table_1-PGV

Paper: PMC11964478
